Paper: PMC6148238
Gene lists read by software from the paper's tables and supplementary files (Rummagene). Names were converted to human gene symbols, whatever the organism studied; row order is not kept.

Column: 41419_2018_961_MOESM8_ESM.xlsx-Correlation_genes-Table_S3_1_Genes_conferring_significant_correlations_with_RAB3A_and_OGT
Caption: (Pearson |R| > 0.3, p < 0.001) (Fig. 5a and Additional file 8: Table S**3.1**)  Table S3
Genes (9): AAK1 ANO8 ARV1 IDUA KATNAL2 LRCH4 OBSCN PFKM SLC35E1

Column: 41419_2018_961_MOESM8_ESM.xlsx-Correlation_genes-Unnamed_1
Caption: (Pearson |R| > 0.3, p < 0.001) (Fig. 5a and Additional file 8: Table S**3.1**)  Table S3
Genes (56): ACO2 ATP5F1A ATP5F1B ATP5F1C ATP5MC3 ATP5PO BOLA3 BORCS8 CARD19 CNNM2 COPE COQ9 COX4I1 COX5A COX5B COX6A1 COX7B COX7C COX8A DDX41 ELOF1 ESRRA FN3K GPI HIGD2A KGD4 LRPAP1 MAD1L1 MCOLN1 MDH1 MGST3 MICOS10 MPV17L2 MRPL34 MRPL41 MRPS12 NDUFA12 NDUFA13 NDUFA6 NDUFA8 NDUFB3 NDUFB4 NDUFS2 NDUFS3 PAIP2B PHLDB3 PRDX2 RABGGTA RDH13 SLC25A4 SPTBN4 TIMM44 TREX1 TRPT1 UQCRFS1 UQCRH

Column: 41419_2018_961_MOESM8_ESM.xlsx-Correlation_genes-Unnamed_4
Caption: (Pearson |R| > 0.3, p < 0.001) (Fig. 5a and Additional file 8: Table S**3.1**)  Table S3
Genes (545): AASDHPPT ABCA1 ABCC2 ABCE1 ABITRAM ABRAXAS1 ACTL6A ACTR3 AEBP2 AFG2A AGFG1 AGPS ALCAM ALG10B ALKBH8 ANAPC1 ARFGEF1 ARHGAP26 ARHGAP32 ARID1B ARID4A ARID5B ARL14EP ARL5A ARL6IP6 ARMC1 ASB1 ATAD2 ATG14 ATM ATP6V1C1 ATXN1 AZI2 BAG5 BBS10 BCL11B BEND3 BICRAL BIN2 BMF BRMS1L BRPF3 BTBD19 CAP2 CBFB CCDC122 CCDC138 CCDC144A CCDC77 CCDC88A CCL20 CCNK CCP110 CCR5 CD164 CD28 CD3E CD3G CD40LG CD5 CD53 CD69 CDCA4 CDON CELF1 CHD6 CHD7 CHORDC1 CLEC7A CMTM6 CNOT11 CNOT9 COG3 COG6 CORO1C CRBN CREB1 CSTF2T CTDSP2 CTNNB1 CUL3 CUL5 CWF19L2 CYRIB DAAM1 DAPP1 DARS1 DCAF1 DCAF5 DCP1A DDX18 DDX21 DEK DENND11 DENND4A DENND5A DENND5B DHX36 DHX57 DIAPH2 DICER1 DKC1 DLG5 DOCK11 DOCK7 DPF2 DPY19L4 DSC2 DSP E2F5 EBLN2 EFR3A EIF4B ELF1 EML4 EML6 ENC1 ERAP1 ESF1 EVI2A EVI2B EXOC5 FAM91A1 FBXL3 FCHO2 FERMT1 FGD2 FGFR1OP2 FLG FLI1 FNDC8 FOXN3 FOXO3 FOXO3B FRMD6 FUBP1 FUBP3 FXR1 FYB1 FYB2 FYCO1 G3BP1 GABPB1 GARRE1 GCFC2 GEMIN5 GMFB GOPC GPALPP1 GPATCH2L GPBP1L1 GPR171 GPR65 GSAP GTF2H1 GTF2H3 GTSF1L HBP1 HDAC2 HECA HIVEP1 HMGN4 HNF4G HNRNPA3 HNRNPF HNRNPK HNRNPLL IFT54 IKZF1 IL1RAP IL2RG IMPACT INPP5D INTS13 IRAK2 ITK ITPRID2 JAK1 JARID2 KDM1B KDM5A KIAA0586 KIF13A KLF12 KLHDC1 KLHL23 KPNA3 KPNA4 KRCC1 KTN1 L3HYPDH L3MBTL3 LACC1 LBR LCP2 LEF1 LILRA1 LIMA1 LIMS1 LIN54 LMO7 LONRF1 LPAR6 LRCH1 LRCH3 LRIF1 LRIG3 LRRC1 LRRC40 LYN MALT1 MANEA MAP2K4 MAP3K4 MAP3K7 MAP4K5 MAPK1 MAPK14 MAPK1IP1L MARCKS MBD2 MBLAC2 MBNL1 MBNL3 MDFIC MDN1 MED17 MED28 MEX3C MFHAS1 MGME1 MICU3 MIDEAS MIS18BP1 MLH3 MLXIP MNDA MRE11 MSH5 MSL3 MSN MTA1 MTM1 MTMR8 MTRR MZT1 NAF1 NAPB NBN NCOA2 NCOA3 NEK3 NEK9 NFE2L2 NFKB1 NFRKB NFYA NIFK NKAPD1 NLRP1 NOC3L NONO NPAT NRAS NSMAF NUCLEOLIN NUMB NUP107 NUP153 NUP160 NUP35 NUS1 OMG ONECUT2 OTUD4 OTUD6B PABPC1 PABPC3 PALM2AKAP2 PAPOLA PARD3B PARVG PATL2 PBRM1 PCNP PCNX4 PDCD6IP PDGFC PDS5B PGM3 PHF8 PIGW PIK3C3 PIK3R5 PKN2 PLEKHA7 PLEKHM3 PLXNB1 PNO1 POLDIP3 POLR3A PPAT PPIL4 PPP1R2 PPP1R2B PPP4R2 PPRC1 PPWD1 PRDM8 PRKACB PRKCD PRKD3 PRKDC PRLR PRMT6 PTK2 PTPN11 PTPN7 PTPRC PUM2 PUS7 PXK QKI QRICH1 QSER1 RAB12 RAB33B RAD21 RALGPS2 RAP2B RB1 RB1CC1 RBM12 RBM25 RBM3 RBM5 RBM7 RC3H1 RCSD1 RDX RECQL REV1 REV3L RFFL RFX7 RGPD5 RGS18 RIOK1 RIPK2 RNF111 RNF138 RNF146 RNF217 RNF38 RNFT1 ROCK1 RP2 RPAP2 RPE RPEL1 RPIA RPS6KA3 RSBN1 RWDD3 RYK SATB1 SEH1L SELENOT SENP1 SENP6 SENP7 SETD2 SETD5 SF1 SFT2D1 SGPL1 SGPP1 SGTB SKIL SKP2 SLA SLAMF1 SLAMF6 SLC11A2 SLC35A1 SLC71A1 SMARCC1 SMG1 SNX20 SNX30 SNX5 SOX5 SOX9 SPN SPRY2 SRFBP1 SRPK1 SRSF3 SRSF5 SRSF7 SSB STARD13 STAT5B STAU2 STK38 STK4 SUPT20H SUV39H2 SYNCRIP SYNE1 TAB3 TAF1L TAF2 TAF8 TAF9B TAGAP TARDBP TASP1 TBC1D23 TBC1D4 TBCEL TBL1X TBL1XR1 TCEANC2 TCF7 TFAM TFEC TGOLN2 TGS1 TLR7 TM6SF1 TMC7 TMEM272 TMEM67 TMEM68 TMEM71 TNFAIP3 TNFSF8 TNKS TOGARAM1 TOP2B TOX3 TP53 TP53INP1 TRA2B TRAF3 TRIM13 TRIM44 TRMT11 TRMT6 TSC22D2 TUT7 UBA3 UBE2D1 UBE2E1 UBE2Q2 UBE2W UBFD1 UBP1 UBQLN2 UBXN2A UFM1 UNC50 UPF2 USP10 USP15 USP27X USP28 USP40 USP45 USP6NL UTP14C UTP20 UTP23 VCPIP1 VHL VIRMA VPS13B VPS36 VPS4B VRK2 WASF1 WASHC5 WDCP WDFY1 WDR3 WDR35 WDR36 WDR43 WDR48 WDR82 WEE1 WNK1 WTAP WWP1 XPO5 XRN2 YAP1 YLPM1 YTHDF3 YY1 ZBED4 ZBTB10 ZBTB14 ZBTB24 ZBTB33 ZBTB39 ZBTB6 ZC3H12B ZC3H12C ZC3HAV1 ZCCHC2 ZCCHC3 ZDHHC2 ZEB1 ZFAND1 ZFHX4 ZFR ZFYVE26 ZHX2 ZKSCAN8 ZNF175 ZNF189 ZNF202 ZNF280C ZNF334 ZNF343 ZNF407 ZNF445 ZNF572 ZNF623 ZNF696 ZNF7 ZNF70 ZNF707 ZNF710 ZNF800 ZNF830 ZNF831 ZNF839 ZNHIT6 ZSCAN22 ZSWIM5 ZXDB ZZZ3

Column: 41419_2018_961_MOESM8_ESM.xlsx-Correlation_genes-Unnamed_5
Caption: (Pearson |R| > 0.3, p < 0.001) (Fig. 5a and Additional file 8: Table S**3.1**)  Table S3
Genes (686): AARSD1 ABCB8 ABCF3 ABHD12 ABHD8 ACMSD ACO1 ACO2 ACOT7 ACP2 ACSM1 ACTR1A ADCK2 ADIRF ADRM1 AGT AGXT AIFM1 AIMP2 AIP AK1 AKT1S1 ALDH7A1 ALKBH6 ALKBH7 ALPL ANGPTL4 ANKRD35 ANKRD39 ANPEP ANTKMT AP1M1 AP1S1 AP5S1 APOC2 APOE ARHGDIA ARMC6 AS3MT ASGR2 ASPG ASS1 ATAD3A ATP5F1A ATP5F1B ATP5F1C ATP5F1D ATP5IF1 ATP5MC1 ATP5MC2 ATP5MC3 ATP5ME ATP5MF ATP5MG ATP5MK ATP5PB ATP5PD ATP5PF ATP5PO ATP6V0B ATP6V0C ATP6V0D1 ATP6V1E1 ATPAF2 AUP1 AURKAIP1 AVPI1 B3GAT3 B4GALT7 BABAM1 BAD BAG1 BCAT2 BLOC1S1 BNIP1 BOLA1 BOLA3 BORCS6 BORCS8 BSCL2 C8G CALR CAMK2N2 CAPNS1 CARD19 CARHSP1 CARS2 CBR3 CCDC107 CCDC124 CCM2 CD63 CD99L2 CDC34 CDC37 CDIP1 CDIPT CDK5 CDKN1A CENPB CHCHD10 CHCHD4 CHCHD6 CHID1 CHP1 CHPF CHRNE CIAO3 CIAPIN1 CISD1 CLEC3B CLN3 CLPB CLPTM1 CLRN3 CLTB CLTCL1 CLUH CMC1 CMC2 CNFN CNGA1 CNNM2 CNPY3 COA3 COMTD1 COPE COQ2 COQ9 COX14 COX17 COX4I1 COX4I2 COX5A COX5B COX6A1 COX6B1 COX6C COX7A2 COX7B COX7C COX8A COXFA4 CPS1 CPTP CREB3 CTSD CYB5R1 CYP17A1 DAPK3 DBP DDRGK1 DDX41 DDX49 DDX56 DESI1 DGCR6 DGLUCY DHDDS DHPS DHRS11 DHRS13 DHRS7B DHRSX DISP2 DLD DMAC2 DMAP1 DNAJC1 DNASE2 DOHH DOK4 DOLK DPP7 DUS3L DUSP23 DYSF ECI1 ECSIT EGFL7 EIF3I EIF3K ELOF1 ELP5 EMC4 EMC6 EMC7 EMC9 ENDOG ENSA ERI3 ESPNL ESRRA ESS2 ESYT1 ETV2 EXOC3L1 F10 F11 FAAP20 FAF1 FAHD2A FAM162A FAM234A FAM32A FARSA FASTK FASTKD4 FBXO44 FBXW5 FCSK FDX2 FDXR FH FIBP FKBP2 FKBP8 FLYWCH2 FN3K GADD45GIP1 GALK1 GAS6 GBA1 GDA GET3 GIPC1 GLI4 GLMP GLRX GLRX2 GLTPD2 GOT1 GPI GPN2 GPR137 GPRC5C GPS1 GPS2 GPT GPT2 GPX4 GRPEL1 GSTA2 GSTK1 GTF2A2 GUK1 HACL2 HADHB HAX1 HCFC1R1 HDDC3 HEXIM2 HGD HIGD1B HIGD2A HMCES HMG20B HPN HSD11B1L HSD17B14 HSPBP1 HSPE1 HTRA1 ICAM3 IDH2 IDH3B IFI27L2 IFI30 IFT27 IGSF8 IMMP2L IMMT IMP3 ING1 INKA1 INTS1 INTS11 IPO13 ISG20 ISOC2 IZUMO4 JTB KCNE2 KGD4 KIF22 KLHDC4 KMO KPTN KRTCAP2 KYAT1 LAGE3 LAMTOR2 LAMTOR5 LCMT1 LDLRAD2 LIN37 LIN7B LMAN2 LMF1 LMNA LONP1 LRFN3 LRPAP1 LSM10 LSM4 MACO1 MAD1L1 MAN2B2 MAP1LC3A MAP2K2 MAPK4 MAPK8IP1 MCOLN1 MCRIP2 MDH1 MECR MED11 MED16 MESP1 MESP2 METRN METTL26 MFRP MGAT1 MGST3 MICOS10 MIEN1 MIIP MLST8 MLX MMACHC MMP24 MOSPD3 MPC2 MPV17L2 MRFAP1 MRPL12 MRPL22 MRPL24 MRPL27 MRPL34 MRPL36 MRPL41 MRPL43 MRPL53 MRPL55 MRPS11 MRPS12 MRPS14 MRPS15 MRPS16 MRPS21 MRPS24 MRPS26 MRPS33 MRPS34 MRPS5 MTFP1 MTFR1L MTG2 MTIF3 MTLN MTX1 MUL1 MVB12A MYH14 MYH4 MYH8 MYL6 MYL6B MYPOP NAAA NANS NAPA NARF NAXD NAXE NDUFA1 NDUFA12 NDUFA13 NDUFA2 NDUFA3 NDUFA6 NDUFA7 NDUFA8 NDUFA9 NDUFAB1 NDUFAF1 NDUFAF4 NDUFAF5 NDUFB1 NDUFB10 NDUFB2 NDUFB3 NDUFB4 NDUFB5 NDUFB6 NDUFB7 NDUFB8 NDUFC1 NDUFS2 NDUFS3 NDUFS4 NDUFS5 NDUFS6 NDUFS7 NDUFS8 NDUFV1 NDUFV3 NEDD8 NFKBIL1 NFS1 NINJ1 NIT1 NME3 NME4 NMNAT1 NNT NOC4L NOMO1 NOMO3 NR0B2 NR1H2 NR2F6 NRTN NT5M NTPCR NUCB1 NUDC NUDT14 NUDT16L1 NUDT22 NUDT8 NUPR1 OCEL1 OST4 OXLD1 OXNAD1 P4HB PAGR1 PAIP2B PAM16 PAOX PARD6A PAXX PCGF1 PCOLCE PCSK4 PCYT2 PDK3 PEX16 PGAM1 PGLS PGPEP1 PHKG2 PHLDB3 PHPT1 PHYH PIGQ PIN1 PLEKHJ1 PLGRKT POLR2C POLR3K POMT1 POP7 PPA2 PPAN PPFIA3 PPIA PPIB PPIF PPOX PPP1R14A PPP1R16A PPP2R2D PQBP1 PRADC1 PRAF2 PRDX2 PRDX5 PRDX6 PRKCSH PRMT7 PSEN2 PSENEN PSMB4 PSMB5 PSMC3 PSMC5 PSMD3 PSMD4 PSMD7 PSMD8 PSMG1 PTRHD1 PTS PUSL1 RAB13 RAB26 RAB4B RAB8A RABGGTA RAD23A RBM42 RDH13 RER1 REX1BD RFESD RFXANK RGS14 RHBDD3 RHOC RILP RND1 RNF126 RNF130 RNF187 ROGDI RPS15 RTN2 RTN4R S100A16 SAR1B SARS2 SAT2 SCAMP3 SCYL1 SDC1 SDF4 SDHA SDHAF3 SDHB SDHC SDHD SDS SDSL SELENOK SEMA3B SERF2 SERPINA5 SFT2D2 SFXN4 SGTA SH3BGR SIL1 SIPA1 SIRT2 SIRT6 SLC25A10 SLC25A11 SLC25A3 SLC25A34 SLC25A39 SLC25A4 SLC2A4 SLC35B1 SLC35F6 SLC38A10 SLC38A12 SLC39A3 SLC61A1 SLC66A1 SLPI SLX9 SMIM12 SMIM7 SMPD1 SNAPC2 SNRNP25 SNRNP35 SNTA1 SNX21 SPR SPRYD4 SPTBN4 SRA1 SRD5A3 SRM SSNA1 STK11 STUB1 STX4 SUCLG1 SUMF2 SWSAP1 TACO1 TAF6L TBCD TCTN3 TECR TESK1 TEX264 TFDP2 TFR2 THAP3 THAP4 THAP7 THAP8 THOP1 TIMM10 TIMM17A TIMM44 TIMM50 TLE2 TM4SF4 TM4SF5 TM6SF2 TM7SF2 TMEM11 TMEM120A TMEM129 TMEM134 TMEM147 TMEM161A TMEM175 TMEM205 TMEM223 TMEM52 TMOD1 TP53INP2 TPGS1 TRAPPC1 TRAPPC2B TRAPPC2L TRAPPC3 TRAPPC5 TREX1 TRIP6 TRIR TRPT1 TSLIG1 TSLIG3C TSPAN33 TSSC4 TTC39C TXN2 TXNDC11 TXNDC17 UBAC1 UBE2J2 UBE2M UBE2S UBL5 UFD1 UNC45A UPP1 UQCR10 UQCR11 UQCRB UQCRC1 UQCRC2 UQCRFS1 UQCRH UQCRQ UROS USE1 USF1 USF2 USP2 VPS16 VPS18 VPS26C VPS4A WBP2 WDR13 WDR45 WDR83 XAB2 YIF1B YJU2 ZBTB17 ZCCHC24 ZFYVE19 ZNF205 ZNF408 ZNF428 ZNF524 ZNF575 ZNF576 ZNF628 ZNF653 ZNF771 ZNF787 ZNHIT2 ZNRD2

Column: 41419_2018_961_MOESM8_ESM.xlsx-Correlation_genes-Unnamed_6
Caption: (Pearson |R| > 0.3, p < 0.001) (Fig. 5a and Additional file 8: Table S**3.1**)  Table S3
Genes (176): A1BG ABAT ABCB1 ABCD4 ABCG8 ABHD6 ACAA1 ACAT2 ACOT1 ACOT12 ACOT2 ACSM2A ACSM2B ACSM5 ADH5 ADK ADSL AGXT2 AHSA1 AKR1C1 AKR1C4 ALDH1A1 ALDH1B1 ALDH5A1 ALDH8A1 ALKBH3 APOL1 APOM ASB13 BOK C1S CALM1 CAT CCDC28A CCDC71 CCL16 CDC26 CFB CFI CGNL1 CHCHD7 CNIH1 COMMD6 CYB5A CYP27A1 CYP2J2 CYP7B1 DBI DERA DIPK1A DPYS ECHDC1 EHHADH EI24 EIF1AY EIF1B EIF2S1 EIF3F EIF4E2 ELAC1 EMP2 ENY2 ERCC2 ERG28 EVA1A FABP1 FAM229B FBXO7 FCGRT FDFT1 FXN GLOD5 GLT8D1 GLYAT GLYATL1 GNG10 GSN GSTZ1 HPR IDNK IFNAR1 IFRD2 ITIH1 LACTB LAP3 LECT2 LGMN LRRC61 LSM5 LSM6 LYRM1 LYRM4 MAIP1 MAT1A MGST1 MMAB MRPL11 MRPS18B MRPS28 MSMO1 MSRA MST1 MTHFD1 NEK6 NHERF2 NINJ2 NUDT6 ORM1 ORM2 ORMDL3 OTC PALMD PANK1 PC PCMT1 PCTP PDLIM1 PIGY PLA2G12B PLG POLR3GL PRCP PRODH2 PROS1 PSMF1 PXDC1 RAB32 RABEPK RANBP1 RCAN1 RDH16 REXO4 RHOA RPL30 RPS12 RPS20 RPS29 RPS3A RPS4Y1 SDC2 SERPINA1 SERPINA3 SHISA5 SHPK SKAP1 SLC13A5 SLC16A13 SLC22A3 SLC25A26 SLC25A47 SLC39A5 SMIM19 SNRPD3 SPATA45 SRR TANGO6 TIMP3 TIPE1 TMBIM6 TMEM218 TMEM220 TMEM254 TMT1A TPMT TRMT61A TSPAN9 UCHL3 UGT1A6 UGT2B10 UGT2B7 USP18 VKORC1 WDR46 ZG16 ZMYND12 ZNF790

Column: 41419_2018_961_MOESM8_ESM.xlsx-Correlation_genes-Unnamed_7
Caption: (Pearson |R| > 0.3, p < 0.001) (Fig. 5a and Additional file 8: Table S**3.1**)  Table S3
Genes (556): AAK1 ABTB3 ACAP3 ACVR1B ADAMTS9 ADCY6 ADGRG5 AGAP4 AGAP5 AGAP6 AGER AGRN AHDC1 AHI1 AJM1 AKAP13 AKAP8 ALPK3 AMY2B ANAPC4 ANKRD13A ANKRD13D ANKRD2 ANO8 AOC2 AP1G2 ARF3 ARHGEF10L ARHGEF16 ARMCX3 ARRDC2 ARV1 ASB16 ASNS ASPNAT ATP10D ATP1A1 ATP2C2 ATP6V1B1 ATP6V1C2 ATXN7L2 B3GNT3 BICDL1 BMP8A BMP8B BRSK1 BTBD9 BTG2 C2CD4C C2CD4D CA7 CABIN1 CACNB2 CACNB3 CALML6 CAMSAP2 CANX CAPN8 CAPS2 CARMIL1 CASP6 CASZ1 CBX4 CBX5 CCDC160 CCDC174 CCDC7 CCDC78 CCDC9B CCNL2 CD164L2 CD46 CDC42BPG CDH24 CDK11A CDK16 CDSN CEL CENPT CEP72 CHTOP CLCN2 CLCNKB CLK1 CLK2 CLK3 CMTM4 CNOT3 CNTF COG2 CPNE7 CRACR2B CRCP CRMP1 CRTC1 CS CSGALNACT1 CSRNP2 CTAGE15 CTAGE4 CTAGE6 CTAGE9 CYB561 DAPK1 DFFB DGKE DGKQ DIP2A DLG3 DLGAP4 DNAJC27 DNM1L DNM2 DOC2B DOCK6 DOK7 DRC8 DSTYK DTX3 DXO DYNC2I1 EBF3 EIF4G3 ELAVL3 ELL ELMO3 ELOVL7 EN2 ENAH ENGASE ENO2 ENPP5 ENTREP3 EPB41L4A EPHA10 EPN3 EPOR EPRS1 EPS8L2 EPS8L3 ERMP1 EXOC6B EZH1 FA2H FAF2 FAM156A FAM193A FAM193B FAM20B FAM81A FBXW7 FHDC1 FHOD1 FNDC7 FOCAD FOXK1 FOXQ1 GABPB2 GALNT7 GARIN1A GATA2 GDI1 GFPT1 GGA2 GK5 GLS GNL2 GOLGA2 GOLGA3 GOLPH3L GPD1L GPR137B GPRIN1 GRAMD1B GRIK5 GRIN1 GTF2H2C GTF2IRD1 H3C12 H3C14 HAGHL HARS2 HDAC1 HES4 HEXIM1 HIP1 HIP1R HMGXB3 HOXA10 HSF4 HSPA12A HSPB8 HSPBAP1 HYCC2 IDUA IER5 INHBB INPP5E INPP5J INPPL1 INSYN2A INTS3 IQCE IRF4 ISYNA1 ITIH5 ITPR3 JAG2 JAKMIP3 JMJD7-PLA2G4B KATNAL2 KCNC4 KCND2 KCNJ11 KCNMB3 KCTD15 KIAA0232 KIAA0513 KIF1B KIF21B KIFC2 KLC2 KLHL12 KLHL17 KLHL29 KRABD2 KRT77 KRTCAP3 KSR1 LAD1 LAMA5 LARP4B LARS1 LAT2 LCA5L LDHAL6B LIMCH1 LINGO1 LINGO3 LLGL2 LMX1B LONRF2 LPCAT1 LPIN3 LRCH4 LRFN4 LRGUK LRP2BP LRP8 LSMEM1 LUZP1 LYG1 LZTS3 MADD MAEA MAFK MAN2A2 MAP3K10 MAPK8IP3 MAPK9 MATCAP1 MC1R MCF2L MCU MEAK7 MEF2D METTL17 MIDN MIER2 MNT MNX1 MPP3 MRI1 MROH1 MRRF MSI2 MST1R MTCL2 MTX2 MXD1 MYCBPAP MYLIP MYO10 MYO19 MYRF MZF1 N4BP3 NALF2 NAPG NARS1 NBPF15 NCDN NCR3LG1 NCS1 NDRG3 NFATC1 NHS NHSL3 NIF3L1 NIPSNAP2 NKD2 NOVA1 NPEPL1 NPIPB3 NRF1 NRSN2 NSD1 NT5C3A NTSR1 NUP42 OBSCN ODR4 OPHN1 OR2A1 ORC2 OSBPL10 OSBPL2 OTUD1 OTUD3 PABPN1 PAPLN PAQR5 PAWR PBOV1 PCDHB14 PCDHGA11 PCDHGA5 PCDHGA6 PCDHGA7 PCDHGC4 PCDHGC5 PCNX2 PDE10A PDE4A PDE5A PDZD11 PDZD7 PERM1 PFDN1 PFKFB2 PFKM PFKP PHF10 PHF21A PIDD1 PIEZO2 PIGG PIK3C2B PILRB PIP4K2C PIP5K1C PIWIL1 PJVK PLA2G12A PLCB3 PLCD3 PLEKHN1 PLPP2 PMS2 PNMA8A POC5 POLM PPFIA4 PPP1R3D PPP2R2C PPP2R5B PRDM16 PRICKLE3 PRPF40B PRPH PRRC1 PSG4 PTGFRN PTPRE PVALB QRICH2 RAB10 RAB11FIP5 RAB22A RAB3D RAB40A RAB40AL RAB6B RAB9B RABL6 RAD9A RADIL RAP1GAP RBFOX3 RELL2 REXO1 RFX1 RGL3 RHPN1 RIMKLB RIPOR3 RNF207 RNF227 RNF4 RPS6KC1 RSPH3 RSRP1 RUNDC1 S100A11 SAFB2 SCAMP1 SCX SDCCAG8 SEL1L3 SETD4 SGPP2 SGSM1 SGSM2 SH2B1 SH2D3A SH3PXD2B SH3RF3 SHC1 SIN3B SIPA1L2 SLC12A7 SLC17A9 SLC22A13 SLC22A14 SLC22A15 SLC22A23 SLC22A25 SLC22A5 SLC25A12 SLC25A40 SLC25A46 SLC25A51 SLC26A2 SLC34A2 SLC35E1 SLC41A1 SLC4A11 SLC4A3 SLC6A6 SLC6A8 SLC7A1 SLC7A5 SLC9A1 SLC9A5 SLCO5A1 SMARCA4 SMARCD3 SMG7 SNAP91 SNRNP70 SNX27 SOX3 SPECC1 SPIRE1 SPMAP2 SRGAP1 STIM2 STXBP4 SUGP2 SUN1 SUPT7L SYT13 TAF1C TAF7 TANC2 TAX1BP1 TC2N TEAD2 TENM4 TENT4A TESC TESMIN TFCP2L1 THEM5 THSD4 TIPRL TLCD5 TLE3 TLR5 TMC5 TMEM120B TMEM161B TMEM184A TMEM51 TMEM61 TMEM72 TP53I11 TRAPPC13 TRIM11 TRMT2B TRMT9B TSPYL2 TSPYL5 TTC13 TTC39A TTLL3 TTYH2 TUB TUBG2 UAP1L1 ULBP1 ULK2 ULK3 UNC5B USP17L2 USP21 UVSSA VAMP1 VN1R1 VWC2 WDR26 WDR37 WDR97 WFDC2 WIPF3 WNT7B WNT9A YJEFN3 ZBTB4 ZBTB43 ZBTB7A ZDHHC1 ZDHHC11 ZDHHC23 ZFP62 ZFYVE27 ZMYM6 ZNF117 ZNF138 ZNF165 ZNF213 ZNF276 ZNF383 ZNF432 ZNF436 ZNF44 ZNF493 ZNF518B ZNF527 ZNF540 ZNF547 ZNF552 ZNF565 ZNF618 ZNF669 ZNF692 ZNF700 ZNF721 ZNF763 ZNF823 ZNF841 ZNF862 ZNF875 ZNF91 ZRSR2 ZSWIM6
